Paper: PMC12027874
Gene lists read by software from the paper's tables and supplementary files (Rummagene). Names were converted to human gene symbols, whatever the organism studied; row order is not kept.

Column: ijms-26-03807.nxml-Table_2-Unnamed_0; ijms-26-03807.nxml-Table_6-Common_Cytokines_Secreted_on_Day_3
Genes (10): CCL5, CXCL10, IL10, IL15, IL17A, IL4, IL5, IL6, IL9, VEGFA

Column: ijms-26-03807.nxml-Table_4-Unnamed_0; ijms-26-03807.nxml-Table_6-Common_Cytokines_Secreted_on_Day_7
Genes (6): CCL5, CXCL10, IL10, IL4, IL6, VEGFA

Column: ijms-26-03807.nxml-Table_5-Unnamed_0; ijms-26-03807.nxml-Table_6-Unnamed_3
Genes (9): CCL2, CCL5, CXCL10, IL10, IL17A, IL4, IL5, IL6, VEGFA
